Paper: PMC4028688
Gene lists read by software from the paper's tables and supplementary files (Rummagene). Names were converted to human gene symbols, whatever the organism studied; row order is not kept.

Column: v1.xml-Table_2-Unnamed_1
Genes (14): CCR6 CD14 CD19 CD24 CD27 CD38 CD86 CR2 CXCR5 MME NCAM1 TNFRSF13B TNFRSF13C TNFRSF17
